Paper: PMC10703415
Source: Rummagene, which extracts columns of genes from supplementary tables. Genes are given as human symbols even where the study used another organism, and not in the table's order.

Column: pntd.0010751.s007.docx-0-Gene_Symbol
Caption: screen, a customized ON-TARGETplus SMARTpool human siRNA library (Dharmacon, Horizon) targeting 50 ATG genes (**S1 Table**)  Genes targeted by the customised siRNA library and gene accession numbers.(DOCX)  Click here for additional data file
Genes (51): BNIP3L, WIPI1, ATG9A, STX17, WDR45B, ATG10, ATG2B, ATG9B, RUBCN, ZFYVE1, CALCOCO2, MAP1LC3B, ATG101, FUNDC1, ATG4A, PRKN, AMBRA1, WDR45, SQSTM1, WIPI2, MAP1LC3C, ATG7, ATG16L2, NBR1, RB1CC1, PIK3C3, ATG4D, VMP1, GABARAPL2, ATG12, ULK4, BECN1, RETREG1, ATP6V1A, BNIP3, ATG4B, ATG2A, ATG3, UVRAG, ATG13, ATG4C, MAP1LC3A, PIK3R4, ULK3, GABARAPL1, ATG5, ATG14, OPTN, ATG16L1, ULK1, ULK2
